Paper: PMC4034345
Source: Rummagene, which extracts columns of genes from supplementary tables. Genes are given as human symbols even where the study used another organism, and not in the table's order.

Column: bau042.nxml--Symbol_Name
Caption: abstracts. This table can be ranked according to genes or microRNAs with possible impact. **Table 2**  Most frequent genes and microRNAs with potential therapeutic/prognostic impactTP53VEGFAABCB1ERBB2MDM2RB1EZRALPLCDKN2ABGLAPCDK4MYCSPARCCCND1MMP2MMP9PTGS2EGFRFOSLDHAMETMKI67hsa-miR-21-5phsa-miR-92a-3phsa-miR-199a-3phsa-miR-210-3phsa-miR-132-3phsa-miR-143-3phsa-miR-134-5phsa-miR-193a-3phsa-miR-34c-5phsa-miR-99b-5phsa-miR-382-5phsa-miR-422ahsa-miR-34b-3p
Genes (22): ABCB1, ALPL, BGLAP, CCND1, CDK4, CDKN2A, EGFR, ERBB2, EZR, FOS, LDHA, MDM2, MET, MKI67, MMP2, MMP9, MYC, PTGS2, RB1, SPARC, TP53, VEGFA
